Paper: PMC12484975
Gene lists read by software from the paper's tables and supplementary files (Rummagene). Names were converted to human gene symbols, whatever the organism studied; row order is not kept.

Column: 42003_2025_8796_MOESM2_ESM.pdf-4-Gene
Genes (20): ADORA2A, ANKRD2, CCL27, CLDND2, CRIP3, EFNA4, GAS2L2, LAX1, MT-ND1, MT-ND5, PGLYRP1, SIX5, STAC3, TAS1R2, TLCD1, TMEM184A, TRIML2, VIT, ZC3H12A, ZIC4

Column: 42003_2025_8796_MOESM2_ESM.pdf-5-Gene
Genes (20): ABTB3, ADGRE1, ANKRD22, CCR2, CSF1R, CYBB, FGFBP3, GAD1, GAD2, IL1A, IL1B, IL1R2, LYZ, MMP9, MYO1F, PIK3CG, RUNX1, S100A12, SPI1, UBASH3B

Column: 42003_2025_8796_MOESM2_ESM.pdf-12-Unnamed_1
Genes (22): AGER, ANXA13, AP1G2, CCDC28B, CCL27, CLHC1, CMC4, CRIP3, GNB3, HDAC10, HIP1R, LUC7L, NXF3, PSPN, SLC22A6, SNRNP70, STAP2, STRC, SYNE4, ZDHHC1, ZDHHC4, ZNF300

Column: 42003_2025_8796_MOESM2_ESM.pdf-13-RASIP1
Genes (26): ALKBH3, ARHGEF19, BCLAF1, CCR2, CDC27, CDK4, CNTN1, CPA1, CPA5, CRELD2, DHX36, DVL2, EFNA4, FAM193B, HKDC1, LRRC66, MYH3, PDIA2, PDP2, PNN, RBM14, RNMT, SI, THOC1, TMEM128, TRMT44

Column: 42003_2025_8796_MOESM2_ESM.pdf-14-Unnamed_1
Genes (9): ANKRD22, CSF1R, IL1B, LYZ, MMP9, MYO1F, PIK3CG, S100A12, SUPT16H

Column: 42003_2025_8796_MOESM2_ESM.pdf-15-Unnamed_1
Genes (17): AMPD2, AXDND1, CLHC1, DBI, EHMT1, HNRNPH3, IFT25, LUC7L3, MANF, NKTR, OGFRL1, OTOR, PIGF, PRPF3, RABGGTB, SPIN1, ZNF300

Column: 42003_2025_8796_MOESM2_ESM.pdf-16-Unnamed_1
Genes (24): ABTB3, AGER, ARHGEF19, CDK4, CIRBP, FAM193B, FBXL6, FBXO24, GNB3, IFRD2, IL18BP, LUC7L, MTHFD1, NXF3, PGAP6, PRADC1, RASGRP3, RFX1, SDCBP2, STRC, SYNE4, USP21, ZDHHC1, ZDHHC4

Column: 42003_2025_8796_MOESM2_ESM.pdf-17-RUNX1
Genes (7): ARHGAP15, BNIPL, DDX3X, KLHL4, MYO1F, SACK1D, TADA2B

Column: 42003_2025_8796_MOESM2_ESM.pdf-18-Unnamed_0
Genes (8): APP, C9orf72, GRN, MAPT, PSEN1, PSEN2, RPS9, TARDBP
